Paper: PMC13634035
Source: Rummagene, which extracts columns of genes from supplementary tables. Genes are given as human symbols even where the study used another organism, and not in the table's order.

Column: 41431_2026_2210_MOESM6_ESM.xlsx-Sheet1-Unnamed_1
Genes (41): MYT1 SMUG1 DRC9 KALRN TTC13 ZBTB8A COL23A1 GPATCH2L MUC4 PROZ PDXK MUC2 CROCC2 RUBCN CDH4 LINGO1 BRSK2 BORCS5 PTPRN2 NXN CACNG6 FBXO11 PCBP3 DPEP1 NBPF10 RUFY1 KCNS3 MCF2L TPO COL5A1 OR2T1 SNX9 CREB5 SPOCK3 SCART1 IHO1 DLGAP2 DNAH10 BRF1 FAM120B S1PR4

Column: 41431_2026_2210_MOESM7_ESM.xlsx-Sheet-Unnamed_1; 41431_2026_2210_MOESM9_ESM.xlsx-Sheet1-Unnamed_1
Genes (37): EVC SLC1A2 LARGE1 DOCK8 GRIK2 POLG CAPN15 LAMA2 CDH23 FTCD NDUFA10 TET3 RELN MAGI2 XYLT1 PPP1R21 MYBPC1 VDR FMN2 WDR81 PMM2 TMPRSS3 CLDN14 DYNC2H1 FBN2 RTEL1 FRAS1 PC VPS13B PYGL TP73 ANO5 LPIN1 NEK1 RYR1 FAM20C CYB5R3

Column: 41431_2026_2210_MOESM8_ESM.xlsx-Sheet1-Unnamed_15; 41431_2026_2210_MOESM8_ESM.xlsx-Sheet1-Unnamed_35
Genes (180): NBPF10 TDRD5 KCNN3 TFPI2 ERVW-1 KCNB2 SCUBE1 TPO SELENOF DPY19L1 STK3 PPP1R9A MYLK FRMPD4 SH3GL1 CNTN5 BRF1 MGLL KCNS3 CDK6 MUC4 ZNF366 BRINP3 HS3ST6 HEPACAM2 ANKIB1 COL5A1 CASD1 PON1 PEG10 RFTN2 ALPK3 LIFR GLIS3 MCF2L PROZ SEM1 PTCH1 DLGAP2 PBX3 S1PR4 AKAP9 DHX37 PON2 AUTS2 TTC13 TUBA3D ITGA11 FBXO11 DRC9 SAMD9 ATP5MC2 PCDH17 CALCR GSTM5 EPHA3 SMUG1 SNX9 STON2 MYT1 DOC2B PLCG1 FAM133B DUSP10 NRP1 SEPTIN9 SLC25A13 TRAF1 SUMF1 NXN PON3 PTPRN2 NMBR MUC2 NLRP6 ALLC KDM1A GNG11 MRGPRX1 RBFOX1 LRRD1 EPB41L4A PPA1 DHX57 NKAIN2 SUGCT RCAN2 KRIT1 SNX13 PPP6R2 TAOK3 CHL1 GPATCH2L VPS50 LINGO1 RBM48 MGMT KCNIP4 MTERF1 TRPM2 CDH4 HEATR3 SPOCK3 WIZ CYP51A1 RYR3 ZMYM4 GATAD1 COL1A2 DNAH10 SERPINF2 BORCS5 CNTN6 CIROP ZBTB35 RUFY1 RUBCN MAGI3 TUBGCP5 PLAC1 AKAP8L GALK1 SPICE1 IHO1 DNAJC17 CACNG6 TRAPPC9 IFT80 NAGLU ASB4 TBC1D19 PDK4 IL22RA1 BPIFA3 NUP93 MAN2A2 IQSEC3 COL23A1 COP1 IL21R SH2D4B DHRSX KALRN EEF1E1 SCART1 HLA-DQB1 CROCC2 TMEM132D DPEP1 SAMD9L FAM120B WDR81 RAB3C HS2ST1 GNGT1 PEX1 GCHFR TAF1 COL24A1 CREB5 CDH12 CAPZA2 OR2T1 SGCE ZBTB8A SGCD MORN2 C14orf132 SLC28A1 TSHZ3 ITGB4 DYNC1I1 YAP1 PDXK MZT2A PCBP3 BET1 BRSK2 SCGB1C2 KCNQ2

Column: 41431_2026_2210_MOESM8_ESM.xlsx-Sheet1-Unnamed_41
Genes (199): CWH43 DNAH10 MYLK SNX9 DLGAP1 MRPL15 TUBA3D SNURF IL22RA1 BRINP3 S1PR4 CHL1 IRS2 PLEKHM1 TRIM27 CRTAC1 UNC45A ZNF223 IGLL1 SH2D4B SEM1 ANKRD30B FOXQ1 SUGCT ADCYAP1 MUC4 METTL15 MUC2 ANKRD30A PLCG1 PBX3 ANXA6 KCTD3 COL23A1 EXOC2 MYT1 BORCS5 PIP COPB2 C9orf57 DACH1 ARL6IP6 NAGLU NCAM2 HCN1 ACAP2 CYRIA FOXD4L6 XXYLT1 TMEM132D H3-7 DPP10 SNX13 TPO GATB C3orf62 KCNK17 IQSEC3 KCNQ2 SERF1A SNED1 RBFOX1 CHRM2 CNTN6 RDH14 BRF1 MRGPRX1 MGMT TTC13 TNC FAT1 DRC8 MYO1B SYSRN MOCS2 OR2T1 RAB3C LIFR ADAR HJV DGCR6L ACBD5 SCGB1C2 TAF4 GALNT1 INSIG1 CYP26B1 CD109 LHX8 ATP9B PIK3C3 MGLL LRRC3 CDH12 GLIS3 DRC9 PCDH17 TUBA3C MATN1 FBXO11 NPBWR2 NFIA SERPINF2 CCNYL1B PTPRN2 FGF9 SLC28A1 RUBCN MORN2 OR4C12 COPS7B CACNG6 ETV3 ALG10B RYR3 GALNT9 TRIML1 RNASE4 ZNF37A SMUG1 SNTG2 FOXD4L3 NEDD1 SEPTIN9 ITGA11 OTOS FRG2C UQCRFS1 DEFB115 C14orf132 CREB5 PCBP3 ZNF462 FAM240C SPOCK3 NLRP6 LINGO1 ADCY2 GRHL1 DCTD MCF2L ZBTB20 DLGAP2 DPEP1 RALY GPATCH2L KALRN COP1 POTEH PROZ EXOC5 HS3ST6 ATP5MJ MYT1L NPY2R FAM120B ZBTB8A EPHA6 CRLF3 ZNF33B SRGAP2C TARS3 ZNF254 STON2 RFTN2 AUTS2 OSBPL3 TOX2 IL21R HLA-DQB1 PDXK YAP1 RCAN2 NBPF1 BRSK2 TDRD5 NXN OR11H1 TUBGCP5 SH3GL1 CCDC91 HEATR3 TRAF1 JRKL DMRT1 SCART1 AGA KCNJ18 DPY19L1 HNRNPH1 CAPZA2 RNF217 FANCL ITGB4 IFT80 AKAP8L COL5A1 PLGLB2 BHLHE23
